Paper: PMC10783767
Gene lists read by software from the paper's tables and supplementary files (Rummagene). Names were converted to human gene symbols, whatever the organism studied; row order is not kept.

Column: pbio.3002464.s010.xlsx-Fig3A-C_S4A-C_S6A-Figure_3A-C_S4A-C_S6A; pbio.3002464.s010.xlsx-Fig3A-C_S4A-C_S6A-Unnamed_5
Caption: the 2 samples from fetal day 94 indicate SEM. Original data sets are in **S3 Data**  Data that underlies Figs 3A–3C and 3E, S4A–S4C, S4F, and S6A.(XLSX)  Click here for additional data file
Genes (7): CYP26A1, CYP26B1, ALDH1A3, ALDH1A2, CYP26C1, NR2F2, ALDH1A1
